Paper: PMC7768196
Source: Rummagene, which extracts columns of genes from supplementary tables. Genes are given as human symbols even where the study used another organism, and not in the table's order.

Column: LSA-2020-00794_TableS5.xlsx-Sheet1-Unnamed_3
Genes (6): ELF1, ETV6, FOXP3, HIF1A, HNF1A, JUN
